Paper: PMC7661748 (part 2 of 4)
Gene lists read by software from the paper's tables and supplementary files (Rummagene). Names were converted to human gene symbols, whatever the organism studied; row order is not kept.

Column: Table_1.XLSX-Deletions-Unnamed_24
Caption: located within the amplified regions. whereas the deleted regions contained most of these genes (**Supplementary Tables S1**)  Click here for additional data file
Genes (81): ANKRD24 APBA3 ARRDC5 ATCAY CACTIN CATSPERD CELF5 CHAF1A CREB3L3 DAPK3 DOHH DPP9 DUS3L EBI3 EEF2 FEM1A FSD1 FUT3 FUT5 FUT6 FZR1 GIPC3 GNA11 GNA15 HDGFL2 HMG20B HSD11B1L KDM4B LONP1 LRG1 MAP2K2 MATK MFSD12 MICOS13 MPND MRPL54 MYDGF NCLN NDUFA11 NFIC NMRK2 NRTN PIAS4 PIP5K1C PLIN3 PLIN4 PLIN5 PRR22 PTPRS RAX2 RPL36 S1PR4 SAFB SAFB2 SEMA6B SH3GL1 SHD SIRT6 SMIM24 STAP2 TBXA2R TEKTIP1 TICAM1 TINCR TIPE1 TJP3 TLE2 TLE5 TLE6 TMIGD2 UBXN6 UHRF1 VMAC YJU2 ZBTB7A ZFR2 ZNF555 ZNF556 ZNF57 ZNF77 ZNRF4

Column: Table_1.XLSX-Deletions-Unnamed_25
Caption: located within the amplified regions. whereas the deleted regions contained most of these genes (**Supplementary Tables S1**)  Click here for additional data file
Genes (745): ABCA4 ABCD3 ACADM ACOT11 ACP6 ADAM30 ADAMTSL4 ADGRB2 ADGRL2 ADGRL4 ADORA3 ADPRS AGBL4 AGL AGO1 AGO3 AGO4 AHCYL1 AIRIM AK2 AK4 AK5 AKIRIN1 AKNAD1 AKR1A1 ALG14 ALG6 ALX3 AMIGO1 AMPD1 AMPD2 AMY1A AMY1B AMY1C AMY2A AMY2B ANGPTL3 ANKRD13C ANKRD34A ANKRD35 ANP32E ANXA9 AP4B1 APH1A ARHGAP29 ARMH1 ARNT ARTN ASB17 ATG4C ATP1A1 ATP5PB ATP6V0B ATPAF1 ATXN7L2 B4GALT2 BARHL2 BCAR3 BCAS2 BCL10 BCL2L15 BCL9 BEND5 BEST4 BMP8A BMP8B BNIPL BOLA1 BRDT BSDC1 BSND BTBD19 BTBD8 BTF3L4 C1orf122 C1orf141 C1orf146 C1orf162 C1orf185 C1orf210 C1orf216 C1orf50 C1orf52 C1orf54 C1orf56 C1orf87 C1orf94 C2CD4D C8A C8B CA14 CACHD1 CAP1 CAPZA1 CASQ2 CC2D1B CCDC163 CCDC17 CCDC18 CCDC24 CCDC28B CCDC30 CCN1 CD101 CD160 CD2 CD53 CD58 CDC14A CDC20 CDC42SE1 CDC7 CDCA8 CDCP2 CDKN2C CELF3 CELSR2 CEPT1 CERS2 CFAP144 CFAP276 CFAP57 CGN CHD1L CHI3L2 CHIA CIART CIMAP2 CIMAP3 CITED4 CLCA1 CLCA2 CLCA4 CLCC1 CLDN19 CLSPN CMPK1 CNN3 COA7 COL11A1 COL16A1 COL24A1 COL8A2 COL9A2 CPT2 CRYZ CSDE1 CSF1 CSF3R CSMD2 CTBS CTH CTPS1 CTSK CTSS CTTNBP2NL CYB561D1 CYB5R5 CYP2J2 CYP4A11 CYP4A22 CYP4B1 CYP4X1 CYP4Z1 CZIB DAB1 DBT DCDC2B DCLRE1B DDAH1 DDX20 DENND2C DENND2D DEPDC1 DHCR24 DIO1 DIPK1A DIRAS3 DLGAP3 DMAP1 DMBX1 DMRTA2 DMRTB1 DNAI3 DNAI4 DNAJB4 DNAJC6 DNALI1 DNASE2B DNTTIP2 DOCK7 DPH2 DPH5 DPYD DR1 DRAM2 DYNLT4 DYNLT5 EBNA1BP2 ECHDC2 ECM1 EDN2 EEIG2 EFCAB14 EFCAB7 EIF2B3 EIF3I ELAPOR1 ELAVL4 ELOVL1 ENSA EPHA10 EPHX4 EPS15 EPS8L3 ERI3 ERICH3 ERMAP EVA1B EVI5 EXO5 EXTL2 F3 FAAH FABP3 FAF1 FAM151A FAM167B FCGR1A FGGY FHL3 FMO5 FNBP1L FNDC5 FNDC7 FOXD2 FOXD3 FOXE3 FOXJ3 FPGT FPGT-TNNI3K FRRS1 FUBP1 FYB2 GABPB2 GADD45A GBP1 GBP2 GBP3 GBP4 GBP5 GBP6 GBP7 GCLM GDAP2 GFI1 GIPC2 GJA4 GJA5 GJA8 GJA9 GJB3 GJB4 GJB5 GLIS1 GLMN GNAI3 GNAT2 GNG12 GNG5 GNL2 GOLPH3L GPBP1L1 GPHRA GPHRB GPR61 GPR88 GPSM2 GPX7 GRIK3 GSTM1 GSTM2 GSTM3 GSTM4 GSTM5 GTF2B GUCA2A GUCA2B H2AC18 H2AC19 H2AC20 H2AC21 H2BC18 H2BC21 H3C13 H3C14 H3C15 H4C14 H4C15 HAO2 HCRTR1 HDAC1 HECTD3 HENMT1 HEYL HFM1 HIPK1 HIVEP3 HJV HMGB4 HMGCS2 HOOK1 HORMAD1 HPCA HPCAL4 HPDL HRNR HS2ST1 HSD3B1 HSD3B2 HYI IFI44 IFI44L IFT25 IGSF3 IL12RB2 IL23R INKA2 INPP5B INSL5 IPO13 IQCC ITGA10 ITGB3BP JAK1 JUN KANK4 KCNA10 KCNA2 KCNA3 KCNC4 KCND3 KCNQ4 KDM4A KHDRBS1 KIAA0319L KIF2C KLF17 KLHL27 KNCN KPNA6 KTI12 KYAT3 L1TD1 LAMTOR5 LAPTM5 LCK LDLRAD1 LEPR LEPROT LHX8 LINGO4 LIX1L LMO4 LPAR3 LRIF1 LRIG2 LRP8 LRRC39 LRRC40 LRRC41 LRRC42 LRRC7 LRRC8B LRRC8C LRRC8D LRRIQ3 LSM10 LURAP1 LYSMD1 MAB21L3 MACF1 MAGI3 MAGOH MAN1A2 MANEAL MAP7D1 MARCKSL1 MAST2 MATN1 MCL1 MCOLN2 MCOLN3 MEAF6 MED8 MFSD2A MIER1 MIGA1 MINDY1 MKNK1 MLLT11 MMACHC MNMIP1 MOB3C MOV10 MPL MROH7 MRPL37 MRPL9 MRPS15 MRPS21 MSH4 MTF1 MTF2 MTMR11 MUTYH MYBPHL MYCBP MYCL MYSM1 NASP NBPF10 NBPF11 NBPF14 NBPF15 NBPF4 NBPF6 NBPF9 NCDN NDC1 NDUFS5 NEGR1 NEXN NFIA NFYC NGF NHLH2 NHSL3 NKAIN1 NOTCH2 NRAS NRDC NSUN4 NT5C1A NTNG1 NUDT17 OAZ3 ODF2L OLFM3 OLFML3 OMA1 ORC1 OSBPL9 OSCP1 OTUD7B OVGP1 OXCT2 P3H1 PABPC4 PALMD PARS2 PATJ PCSK9 PDE4B PDE4DIP PDZK1 PDZK1IP1 PEF1 PEX11B PGM1 PHC2 PHGDH PHTF1 PI4KB PIAS3 PIGK PIK3R3 PIP5K1A PKN2 PLEKHO1 PLK3 PLPP3 PLPPR4 PLPPR5 PODN POGZ POLR3C POLR3GL POMGNT1 POU3F1 PPCS PPIAL4A PPIAL4C PPIAL4D PPIAL4E PPIAL4F PPIAL4G PPIE PPIH PPM1J PPT1 PRDX1 PRKAA2 PRKAB2 PRKACB PRMT6 PROK1 PRPF3 PRPF38A PRPF38B PRUNE1 PSMA5 PSMB2 PSMB4 PSMD4 PSRC1 PTBP2 PTCH2 PTGER3 PTGFR PTGFRN PTP4A2 PTPN22 PTPRF PUM1 RAB3B RABGGTB RAD54L RAP1A RAVER2 RBBP4 RBM15 RBM8A RBMXL1 REG4 RFX5 RHBDL2 RHOC RIIAD1 RIMKLA RIMS3 RLF RNF11 RNF115 RNF19B RNF220 RNPC3 ROR1 RORC RPAP2 RPE65 RPF1 RPL5 RPRD2 RPS8 RPTN RRAGC RSBN1 RSPO1 RTCA RUMY2 RUMY4 RWDD3 S100A10 S100A11 S100PBP S1PR1 SAMD13 SASS6 SCMH1 SCNM1 SCP2 SDC3 SEC22B SELENBP1 SEMA6C SERBP1 SERINC2 SETDB1 SF3A3 SF3B4 SFPQ SGIP1 SH3GLB1 SHISAL2A SIKE1 SLC16A1 SLC16A4 SLC1A7 SLC22A15 SLC25A24 SLC2A1 SLC30A7 SLC35A3 SLC35D1 SLC44A3 SLC44A5 SLC5A9 SLC6A17 SLC6A9 SLC71A1 SLFNL1 SMAP2 SMIM12 SNIP1 SNRNP40 SNX27 SNX7 SORT1 SPAG17 SPATA6 SPOCD1 SRGAP2B SRSF11 SSBP3 SSX2IP ST3GAL3 ST6GALNAC3 ST6GALNAC5 ST7L STIL STK40 STRIP1 STXBP3 SV2A SVBP SYCP1 SYDE2 SYNC SYPL2 SYT6 SZT2 TACSTD2 TAF13 TAFA3 TAL1 TARS2 TBX15 TCEANC2 TCHH TCHHL1 TDRKH TEKT2 TENT5C TESK2 TEX38 TFAP2E TGFBR3 THEM4 THEM5 THRAP3 TIE1 TINAGL1 TIPE2 TLCD4 TLCD4-RWDD3 TM2D1 TMCO2 TMED5 TMEM125 TMEM167B TMEM234 TMEM35B TMEM39B TMEM53 TMEM54 TMEM59 TMEM61 TMEM69 TMOD4 TNFAIP8L2-SCNM1 TNNI3K TOE1 TRAPPC3 TRIM33 TRIM45 TRIM62 TRIT1 TRMT13 TSHB TSLIG1 TSPAN1 TSPAN2 TSSK3 TTC22 TTC39A TTC4 TTF2 TTLL7 TUFT1 TUT4 TXLNA TXNDC12 TXNIP TYW3 UBE2U UBL4B UQCRH UROD USP1 USP24 USP33 UTP11 VANGL1 VAV3 VCAM1 VPS45 VPS72 VTCN1 WARS2 WDR3 WDR47 WDR77 WLS WNT2B YARS1 YBX1 YIPF1 YRDC ZBTB8A ZBTB8B ZC3H12A ZCCHC17 ZFP69 ZFP69B ZFYVE9 ZMPSTE24 ZMYM1 ZMYM4 ZMYM6 ZMYND12 ZNF326 ZNF362 ZNF644 ZNF684 ZNF687 ZNF691 ZNF697 ZNHIT6 ZRANB2 ZSCAN20 ZSWIM5 ZYG11A ZYG11B ZZZ3

Column: Table_1.XLSX-Deletions-Unnamed_27
Caption: located within the amplified regions. whereas the deleted regions contained most of these genes (**Supplementary Tables S1**)  Click here for additional data file
Genes (6): RPSA2 ZNF254 ZNF675 ZNF681 ZNF726 ZNF91

Column: Table_1.XLSX-Deletions-Unnamed_30
Caption: located within the amplified regions. whereas the deleted regions contained most of these genes (**Supplementary Tables S1**)  Click here for additional data file
Genes (1181): AAK1 AAMP ABCA12 ABCB11 ABCB6 ABCG5 ABCG8 ABHD1 ABI2 ACADL ACKR3 ACMSD ACOXL ACP1 ACSL3 ACTG2 ACTR1B ACTR2 ACTR3 ACVR1 ACVR1C ACVR2A ACYP2 ADAM17 ADAM23 ADCY3 ADD2 ADGRF3 ADI1 ADRA2B AFF3 AFTPH AGAP1 AGBL5 AGFG1 AGPS AGXT AKAP19 ALK ALKAL2 ALLC ALMS1 ALPG ALPI ALPP ALS2 AMER3 AMMECR1L ANAPC1 ANKAR ANKMY1 ANKRD23 ANKRD30BL ANKRD36 ANKRD36B ANKRD39 ANKRD44 ANKRD53 ANKZF1 ANO7 ANTXR1 ANXA4 AOX1 AP1S3 APLF APOB AQP12A AQP12B ARHGAP15 ARHGAP25 ARHGEF33 ARHGEF4 ARID5A ARL4C ARL5A ARL6IP6 ARMC9 ARPC2 ASAP2 ASB1 ASB18 ASB3 ASIC4 ASNSD1 ASPRV1 ASTL ASXL2 ATAD2B ATF2 ATG16L1 ATG4B ATG9A ATIC ATL2 ATOH8 ATP5MC3 ATP6V1B1 ATP6V1C2 ATP6V1E2 ATRAID AUP1 B3GALT1 B3GNT2 B3GNT7 BABAM2 BARD1 BAZ2B BBS5 BCL11A BCL2L11 BCS1L BIN1 BIRC6 BMP10 BMPR2 BOK BOLA3 BOLL BUB1 BZW1 C1D C1QL2 C2orf15 C2orf42 C2orf66 C2orf68 C2orf69 C2orf72 C2orf76 C2orf78 C2orf80 C2orf81 CAB39 CACNB4 CAD CALCRL CALM2 CAMKMT CAPG CAPN10 CAPN13 CAPN14 CARF CASP10 CASP8 CATIP CATSPERT CAVIN2 CCDC121 CCDC138 CCDC141 CCDC142 CCDC148 CCDC150 CCDC74A CCDC74B CCDC85A CCDC88A CCDC93 CCL20 CCNT2 CCNYL1 CCT4 CCT7 CD207 CD28 CD302 CD8A CD8B CDC42EP3 CDCA7 CDK15 CDK5R2 CDKL4 CEBPZ CENPA CENPO CEP68 CERKL CERS6 CFAP210 CFAP221 CFAP36 CFAP65 CFC1 CFC1B CFLAR CGREF1 CHAC2 CHCHD5 CHMP3 CHN1 CHPF CHRNA1 CHRND CHRNG CHST10 CIAO1 CIB4 CIMIP2C CIMIP5 CIMIP6 CIRSR CKAP2L CLASP1 CLEC4F CLHC1 CLIP4 CLK1 CMKLR2 CMPK2 CNGA3 CNNM3 CNNM4 CNOT11 CNOT9 CNPPD1 CNRIP1 CNTNAP5 COA5 COBLL1 COL3A1 COL4A3 COL4A4 COL5A2 COL6A3 COLEC11 COMMD1 COPS7B COPS8 COPS9 COQ10B COX5B COX7A2L CPO CPS1 CPSF3 CRACDL CREB1 CREG2 CRIM1 CRIPT CRYBA2 CRYGA CRYGB CRYGC CRYGD CSRNP3 CTDSP1 CTLA4 CTNNA2 CUL3 CWC22 CXCR1 CXCR2 CXCR4 CYBRD1 CYP1B1 CYP20A1 CYP26B1 CYP27A1 CYP27C1 CYRIA CYS1 CYTIP D2HGDH DAPL1 DARS1 DAW1 DBI DCAF17 DCTN1 DDX1 DDX18 DEMA1 DES DGKD DGUOK DHRS9 DHX57 DIS3L2 DLX1 DLX2 DNAAF10 DNAH6 DNAH7 DNAJB2 DNAJC10 DNAJC27 DNAJC5G DNER DNMT3A DNPEP DOCK10 DOK1 DPP10 DPP4 DPY30 DPYSL5 DQX1 DRC1 DRC11 DTNB DTYMK DUSP11 DUSP19 DUSP2 DUSP28 DYNC1I2 DYNC2LI1 DYSF DYTN E2F6 ECEL1 ECRG4 EDAR EEF1B2 EFEMP1 EFHD1 EFR3B EGR4 EHBP1 EHD3 EIF2AK2 EIF2AK3 EIF2B4 EIF4E2 EIF5B EIPR1 ELMOD3 EMILIN1 EML4 EML6 EMX1 EN1 EPAS1 EPB41L5 EPC2 EPCAM EPHA4 ERBB4 ERCC3 ERLEC1 ERMN ESPNL ETAA1 EVA1A EVX2 EXOC6B FABP1 FAHD2A FAHD2B FAM110C FAM117B FAM124B FAM161A FAM168B FAM171B FAM178B FAM228A FANCL FAP FARP2 FARSB FASTKD1 FASTKD2 FBLN7 FBXO11 FBXO36 FBXO41 FBXO48 FER1L5 FEV FEZ2 FHL2 FIGLA FIGN FKBP1B FKBP7 FLACC1 FMNL2 FN1 FNDC4 FOSL2 FOXD4L1 FOXI3 FOXN2 FRZB FSHR FSIP2 FTCDNL1 FZD5 FZD7 G6PC2 GAD1 GAL3ST2 GALM GALNT13 GALNT14 GALNT3 GALNT5 GAREM2 GBX2 GCA GCC2 GCFC2 GCG GCKR GDF7 GEMIN6 GEN1 GFPT1 GGCX GIGYF2 GKN1 GKN2 GLB1L GLI2 GLS GMCL1 GMPPA GNLY GORASP2 GPAT2 GPATCH11 GPBAR1 GPC1 GPD2 GPN1 GPR148 GPR155 GPR17 GPR35 GPR39 GPR45 GPR55 GPR75 GPR75-ASB3 GRB14 GREB1 GRHL1 GTF2A1L GTF3C2 GTF3C3 GULP1 GYPC HAAO HADHA HADHB HAT1 HDAC4 HDLBP HEATR5B HECW2 HES6 HIBCH HJURP HK2 HNMT HNRNPA3 HNRNPLL HOXD1 HOXD10 HOXD11 HOXD12 HOXD13 HOXD3 HOXD4 HOXD8 HOXD9 HPCAL1 HS1BP3 HS6ST1 HSPD1 HSPE1 HSPE1-MOB4 HTR2B HTRA2 HYCC2 IAH1 ICA1L ICOS ID2 IDH1 IFIH1 IFT172 IFT54 IFT70A IGFBP2 IGFBP5 IHH IKZF2 IL18R1 IL18RAP IL1A IL1B IL1R1 IL1R2 IL1RN IL33R IL36A IL36B IL36G IL36R IL36RN IL37 IL38 ILKAP IMMT IMP4 ING5 INHA INHBB INO80B INO80D INPP1 INPP4A INPP5D INSIG2 IRS1 ITGA4 ITGA6 ITGAV ITGB1BP1 ITGB6 ITM2C ITPRID2 ITPRIPL1 ITSN2 IWS1 KANSL1L KANSL3 KCMF1 KCNE4 KCNF1 KCNG3 KCNH7 KCNIP3 KCNJ13 KCNJ3 KCNK12 KCNK3 KCNS3 KCTD18 KDM3A KHK KIDINS220 KIF1A KIF3C KIF5C KLF11 KLF7 KLHL23 KLHL29 KLHL30 KLHL41 KRCC1 KRTCAP3 KYNU LANCL1 LAPTM4A LBH LBX2 LCLAT1 LCT LDAH LGALSL LHCGR LIMS1 LIMS2 LIMS3 LIPT1 LMAN2L LNPK LONRF2 LOXL3 LPIN1 LRATD1 LRP1B LRP2 LRPPRC LRRFIP1 LRRTM1 LRRTM4 LTBP1 LY75 LY75-CD302 LYG1 LYG2 LYPD1 LYPD6 LYPD6B M1AP MAB21L4 MAL MALL MAP2 MAP3K19 MAP3K2 MAP3K20 MAP4K3 MAP4K4 MAPRE3 MARCO MARS2 MAT2A MATN3 MBD5 MBOAT2 MCEE MCFD2 MCM6 MDH1 MDH1B MEIS1 MEMO1 MERTK METAP1D METTL21A METTL5 METTL8 MFF MFSD2B MFSD6 MGAT4A MGAT5 MITD1 MLPH MMADHC MOB1A MOB4 MOGAT1 MOGS MORN2 MPHOSPH10 MPP4 MPV17 MREG MRPL19 MRPL30 MRPL33 MRPL35 MRPL44 MRPL53 MRPS5 MRPS9 MSGN1 MSH2 MSH6 MSTN MTA3 MTERF4 MTHFD2 MTIF2 MTLN MTX2 MXD1 MYCN MYL1 MYO1B MYO3B MYO7B MYT1L MZT2A MZT2B NAB1 NABP1 NAGK NAT8 NBAS NBEAL1 NCAPH NCK2 NCKAP1 NCKAP5 NCOA1 NDUFA10 NDUFAF7 NDUFB3 NDUFS1 NEB NEMP2 NEU2 NEU4 NEURL3 NEUROD1 NFE2L2 NFU1 NGEF NHEJ1 NIF3L1 NIFK NLRC4 NMI NMS NMUR1 NOL10 NOP58 NOSTRIN NOTO NPAS2 NPHP1 NPPC NR4A2 NRBP1 NRP2 NRXN1 NT5C1B NT5C1B-RDH14 NTSR2 NUCLEOLIN NUP35 NXPH2 NYAP2 OBSL1 ODC1 OLA1 OR6B2 OR6B3 ORC2 ORC4 ORMDL1 OSBPL6 OSGEPL1 OSR1 OST4 OTOF OTOS OTX1 OXER1 PAIP2B PAPOLG PARD3B PASK PAX3 PAX8 PCARE PCBP1 PCGF1 PCYOX1 PDCD1 PDCL3 PDE11A PDE1A PDE6D PDIA6 PDK1 PECR PELI1 PER2 PEX13 PFN4 PGAP1 PHOSPHO2 PHOSPHO2-KLHL23 PID1 PIGF PIKFYVE PJVK PKDCC PKP4 PLA2R1 PLB1 PLCD4 PLCL1 PLEK PLEKHA3 PLEKHB2 PLEKHH2 PLEKHM3 PLGLB1 PLGLB2 PMS1 PNKD PNO1 PNPT1 POLE4 POLR1A POLR1B POLR2D POMC POTEE POTEF POU3F3 PPIG PPIL3 PPM1B PPM1G PPP1CB PPP1R1C PPP1R21 PPP1R7 PPP3R1 PPP4R3B PRADC1 PREB PREPL PRKAG3 PRKCE PRKD3 PRKRA PRLH PROC PROKR1 PROM2 PRPF40A PRR21 PRR30 PRSS56 PSD4 PSMD1 PSMD14 PSME4 PTCD3 PTH2R PTMA PTPN18 PTPN4 PTPRN PTRHD1 PUM2 PUS10 PXDN QPCT QTMAN R3HDM1 RAB10 RAB11FIP5 RAB17 RAB1A RAB3GAP1 RAB6C RAB6D RABL2A RAD51AP2 RALB RAMP1 RANBP2 RAPGEF4 RAPH1 RASGRP3 RBKS RBM43 RBM44 RBM45 RBMS1 RDH14 REEP1 REG1A REG1B REG3A REG3G REL RESP18 RETREG2 RETSAT REV1 RFTN2 RFX8 RGPD1 RGPD2 RGPD3 RGPD4 RGPD5 RGPD6 RGPD8 RHBDD1 RHOB RHOQ RIF1 RMDN2 RMND5A RNASEH1 RND3 RNF103 RNF103-CHMP3 RNF144A RNF149 RNF181 RNF25 RNPEPL1 ROCK2 RPE RPIA RPL31 RPL37A RPRM RPS27A RPS7 RRM2 RSAD2 RTKN RTN4 RUFY4 SAG SANBR SAP130 SATB2 SCG2 SCLY SCN1A SCN2A SCN3A SCN7A SCN9A SCRN3 SCTR SDC1 SELENOI SEMA4C SEMA4F SERPINE2 SERTAD2 SESTD1 SF3B1 SF3B6 SFT2D3 SFTPB SFXN5 SGO2 SGPP2 SH2D6 SH3BP4 SH3RF3 SH3YL1 SIX2 SIX3 SLC11A1 SLC16A14 SLC19A3 SLC1A4 SLC20A1 SLC23A3 SLC25A12 SLC30A3 SLC30A6 SLC35F5 SLC35F6 SLC38A11 SLC39A10 SLC3A1 SLC40A1 SLC4A10 SLC4A1AP SLC4A3 SLC4A5 SLC5A6 SLC5A7 SLC66A3 SLC67A2 SLC8A1 SLC9A2 SLC9A4 SMARCAL1 SMC6 SMPD4 SMYD1 SMYD5 SNED1 SNORC SNRNP200 SNRNP27 SNRPG SNTG2 SNX17 SOCS5 SOS1 SOWAHC SOX11 SP100 SP110 SP140 SP140L SP3 SP5 SP9 SPAG16 SPAST SPATA3 SPATA31H1 SPATS2L SPC25 SPDYA SPEG SPHKAP SPMIP9 SPOPL SPP2 SPR SPRED2 SPTBN1 SRBD1 SRD5A2 SRSF7 SSB ST3GAL5 ST6GAL2 STAM2 STAMBP STARD7 STAT1 STAT4 STEAP3 STK11IP STK16 STK17B STK25 STK36 STK39 STON1 STON1-GTF2A1L STPG4 STRADB STRN SUCLG1 SULT1C2 SULT1C3 SULT1C4 SULT6B1 SUMO1 SUPT7L TACR1 TAF1B TANC1 TANK TBC1D8 TBR1 TCF23 TCF7L1 TEKT4 TET3 TEX261 TEX44 TFCP2L1 TFPI TGFA TGFBRAP1 TGOLN2 THADA THAP4 THNSL2 THSD7B THUMPD2 TIA1 TIGD1 TIMCC TLK1 TLX2 TM4SF20 TMBIM1 TMEFF2 TMEM127 TMEM131 TMEM150A TMEM163 TMEM169 TMEM17 TMEM177 TMEM178A TMEM18 TMEM182 TMEM185B TMEM198 TMEM214 TMEM237 TMEM37 TMEM87B TMSB10 TNFAIP6 TNP1 TNS1 TOGARAM2 TP53I3 TPO TPRKB TRABD2A TRAK2 TRAPPC12 TRIB2 TRIM43 TRIM43B TRIM54 TRIP12 TRMT61B TRPM8 TSGA10 TSLIG2 TSLIG3A TSN TSPYL6 TTC21B TTC27 TTC31 TTC32 TTC7A TTL TTLL4 TTN TUBA3D TUBA3E TUBA4A TUBA4B TWIST2 TXNDC9 TYW5 UBE2E3 UBE2F UBR3 UBXN2A UBXN4 UCN UGGT1 UGP2 UGT1A1 UGT1A10 UGT1A3 UGT1A4 UGT1A5 UGT1A6 UGT1A7 UGT1A8 UGT1A9 UNC50 UNC80 UPP2 USP34 USP37 USP39 USP40 UXS1 VAMP5 VAMP8 VAX2 VIL1 VIT VMA22 VPS54 VRK2 VSNL1 VWA3B VWC2L WBP1 WDCP WDFY1 WDPCP WDR12 WDR33 WDR35 WDR43 WDR54 WDR75 WDSUB1 WIPF1 WNT10A WNT6 XDH XIRP2 XPO1 XRCC5 YIPF4 YPEL5 YWHAQ ZAP70 ZC3H15 ZC3H6 ZC3H8 ZDBF2 ZEB2 ZFAND2B ZFP36L2 ZNF142 ZNF2 ZNF385B ZNF512 ZNF513 ZNF514 ZNF638 ZNF804A ZNG1B ZRANB3 ZSWIM2

Column: Table_1.XLSX-Deletions-Unnamed_31
Caption: located within the amplified regions. whereas the deleted regions contained most of these genes (**Supplementary Tables S1**)  Click here for additional data file
Genes (847): AASS ABCA13 ABCB1 ABCB4 ABCB5 ABCB8 ABCF2 ABHD11 ACHE ACTB ACTL6B ACTR3B ACTR3C ADAM22 ADAP1 ADCK2 ADCY1 ADCYAP1R1 AEBP1 AGAP3 AGBL3 AGFG2 AGK AGMO AGR2 AGR3 AHCYL2 AHR AIMP2 AKAP9 AKR1B1 AKR1B10 AKR1B15 AKR1D1 ALKBH4 AMPH AMZ1 ANKIB1 ANKMY2 ANKRD7 ANLN AOAH AP1S1 AP4M1 AP5Z1 AQP1 ARF5 ARHGEF35 ARHGEF5 ARL4A ARMC10 ARPC1A ARPC1B ASB10 ASB15 ASB4 ASIC3 ASL ASNS ASZ1 ATG9B ATP5MF ATP5MF-PTCD1 ATP6V0A4 ATP6V0E2 ATP6V1F ATXN7L1 AUTS2 AVL9 AZGP1 BAIAP2L1 BAZ1B BBS9 BCAP29 BCL7B BET1 BHLHA15 BLVRA BMPER BPGM BRAF BRAT1 BRI3 BUD23 BUD31 BZW2 C1GALT1 C7orf25 C7orf33 C7orf57 CACNA2D1 CADPS2 CALCR CALD1 CALN1 CALU CAMK2B CAPZA2 CARD11 CASD1 CASP2 CASTOR2 CAV1 CAV2 CBLL1 CBX3 CCDC126 CCDC136 CCDC146 CCDC71L CCL24 CCL26 CCM2 CCT6A CCZ1 CCZ1B CD36 CDC14C CDCA7L CDHR3 CDK13 CDK14 CDK5 CDK6 CEP41 CFAP69 CFTR CHCHD2 CHCHD3 CHLSN CHN2 CHPF2 CHRM2 CHST12 CLCN1 CLDN12 CLDN15 CLDN3 CLDN4 CLEC2L CLEC5A CLIP2 CNOT4 CNPY1 CNPY4 CNTNAP2 COA1 COBL COG5 COL1A2 COL26A1 COL28A1 COPG2 COPS6 COX19 COXFA4 CPA1 CPA2 CPA4 CPA5 CPED1 CPSF4 CPVL CRCP CREB3L2 CREB5 CRHR2 CROT CRPPA CRYGN CTAGE15 CTAGE4 CTAGE6 CTTNBP2 CUL1 CUX1 CYCS CYP2W1 CYP3A4 CYP3A43 CYP3A5 CYP3A7 CYP3A7-CYP3A51P CYP51A1 CYREN CYTH3 DAGLB DBF4 DBNL DDC DDX56 DENND11 DENND2A DGKB DGKI DLD DLX5 DLX6 DMTF1 DNAAF5 DNAH11 DNAJB6 DNAJB9 DNAJC2 DNAJC30 DOCK4 DPP6 DPY19L1 DTX2 DUS4L DYNC1I1 DYNC2I1 EEPD1 EFCAB10 EGFR EIF2AK1 EIF3B EIF4H ELAPOR2 ELFN1 ELMO1 ELN EN2 EPDR1 EPHA1 EPHB4 EPHB6 EPO ERV3-1 ESYT2 ETV1 EVX1 EXOC4 EZH2 FAM131B FAM133B FAM180A FAM185A FAM20C FAM221A FAM3C FASTK FASTKD4 FBXL13 FBXL18 FBXO24 FERD3L FEZF1 FGL2 FIGNL1 FIS1 FKBP14 FKBP6 FKBP9 FLNC FOXK1 FOXP2 FSCN1 FSCN3 FZD1 FZD9 GAL3ST4 GALNT11 GALNT17 GALNTL5 GARIN1A GARIN1B GATAD1 GBX1 GCC1 GCK GET4 GGCT GHRHR GIGYF1 GIMAP1 GIMAP1-GIMAP5 GIMAP2 GIMAP4 GIMAP5 GIMAP6 GIMAP7 GIMAP8 GJC3 GLCCI1 GLI3 GNA12 GNAI1 GNAT3 GNB2 GNG11 GNGT1 GPC2 GPER1 GPNMB GPR141 GPR146 GPR22 GPR37 GPR85 GRB10 GRID2IP GRM3 GRM8 GSAP GSDME GSTK1 GTF2I GTF2IRD1 GTF2IRD2 GTF2IRD2B GTPBP10 GUSB H2AZ2 HBP1 HDAC9 HECW1 HEPACAM2 HERPUD2 HGF HIBADH HILPDA HIP1 HIPK2 HNRNPA2B1 HOXA1 HOXA10 HOXA11 HOXA13 HOXA2 HOXA3 HOXA4 HOXA5 HOXA6 HOXA7 HOXA9 HSPB1 HTR5A HUS1 HYAL4 HYCC1 ICA1 IFRD1 IFT22 IFT56 IGF2BP3 IGFBP1 IGFBP3 IKZF1 IL6 IMMP2L IMPDH1 ING3 INHBA INMT INSIG1 INTS1 INTS15 IQCE IQUB IRF5 ITGB8 ITPRID1 JAZF1 KBTBD2 KCND2 KCNH2 KCP KCTD7 KDELR2 KDM7A KEL KIAA1549 KLF14 KLHDC10 KLHL7 KLRG2 KMT2C KMT2E KPNA7 KRABD3 KRIT1 LAMB1 LAMB4 LAMTOR4 LANCL2 LAT2 LEP LFNG LHFPL3 LIMK1 LMBR1 LMOD2 LMTK2 LOC728743 LRCH4 LRGUK LRRC17 LRRC4 LRRC61 LRRC72 LRRD1 LRRN3 LRWD1 LSM5 LSMEM1 LUC7L2 MACC1 MAD1L1 MAFK MAGI2 MALSU1 MATCAP2 MBLAC1 MCM7 MDFIC MDH2 MEOX2 MEPCE MEST MET METTL27 METTL2B MGAM MICALL2 MINDY4 MIOS MKLN1 MKRN1 MLXIPL MMD2 MNX1 MOGAT3 MOSPD3 MPLKIP MRM2 MRPL32 MRPS17 MRPS24 MRPS33 MTERF1 MTPN MTURN MUC12 MUC17 MYL10 MYL7 MYO1G NAA38 NACAD NAMPT NAPEPLD NAT16 NCAPG2 NCF1 NDUFA5 NDUFB2 NEUROD6 NFE2L3 NIPSNAP2 NME8 NOBOX NOD1 NOM1 NOS3 NPC1L1 NPSR1 NPTX2 NPVF NPY NRCAM NRF1 NSUN5 NT5C3A NUB1 NUDCD3 NUDT1 NUP205 NUP42 NXPH1 NYAP1 OCM OCM2 OGDH OPN1SW OR2A1 OR2A12 OR2A14 OR2A2 OR2A25 OR2A42 OR2A5 OR2A7 OR2AE1 OR2F1 OR2F2 OR6B1 OR6V1 OR9A2 OR9A4 ORAI2 ORC5 OSBPL3 PAPOLB PARP12 PAX4 PAXIP1 PCLO PCOLCE PDAP1 PDE1C PDGFA PDIA4 PDK4 PEG10 PEX1 PGAM2 PHF14 PHKG1 PHTF2 PIK3CG PILRA PILRB PIP PKD1L1 PLEKHA8 PLOD3 PLXNA4 PMPCB PMS2 PNPLA8 PODXL POLD2 POLM POLR1F POLR2J POLR2J2 POLR2J3 POM121 POM121C POM121L12 POMZP3 PON1 PON2 PON3 POP7 POR POT1 POU6F2 PPIA PPP1R17 PPP1R35 PPP1R3A PPP1R9A PRKAG2 PRKAR1B PRKAR2B PRKRIP1 PRPS1L1 PRR15 PRRT4 PRSS1 PRSS2 PRSS37 PRSS58 PSMA2 PSMC2 PSMG3 PSPH PTCD1 PTN PTPN12 PTPRN2 PTPRZ1 PURB PUS7 PVRIG RAB19 RABGEF1 RAC1 RADIL RALA RAMP3 RAPGEF5 RARRES2 RASA4 RBAK RBAK-RBAKDN RBM28 RBM33 RBM48 RCC1L RELN REPIN1 RFC2 RHBDD2 RHEB RINT1 RNF133 RNF148 RNF216 RNF32 RP9 RPA3 RSBN1L RSPH10B RSPH10B2 RUNDC3B SAMD9 SAMD9L SAMTOR SAP25 SBDS SCIN SCRN1 SDHAF3 SDK1 SEC61G SEMA3A SEMA3C SEMA3D SEMA3E SERPINE1 SFRP4 SGCE SH2B2 SHH SKAP2 SLC12A9 SLC13A1 SLC13A4 SLC25A13 SLC25A40 SLC26A3 SLC26A4 SLC26A5 SLC29A4 SLC35B4 SLC37A3 SLC4A2 SMARCD3 SMO SMURF1 SND1 SNX10 SNX13 SNX8 SOFU1 SOSTDC1 SP4 SP8 SPACDR SPAM1 SPDYE1 SPDYE2 SPDYE2B SPDYE3 SPDYE5 SPDYE6 SPDYE8 SPMIP4 SPMIP7 SRI SRPK2 SRRM3 SRRT SSBP1 SSC4D SSMEM1 ST7 STAG3 STARD3NL STEAP1 STEAP1B STEAP2 STEAP4 STK17A STK31 STMP1 STRA8 STRIP2 STX1A STYXL1 SUGCT SUMF2 SUN1 SUN3 SVOPL SYPL1 TAC1 TAF6 TARP TAS2R16 TAS2R3 TAS2R38 TAS2R39 TAS2R4 TAS2R40 TAS2R41 TAS2R5 TAS2R60 TAX1BP1 TBL2 TBX20 TBXAS1 TCAF1 TCAF2 TECPR1 TES TEX47 TFEC TFPI2 TFR2 THAP5 THSD7A TMED4 TMEM106B TMEM120A TMEM130 TMEM139 TMEM140 TMEM168 TMEM176A TMEM176B TMEM184A TMEM196 TMEM209 TMEM213 TMEM229A TMEM243 TMEM248 TMEM270 TMEM60 TMUB1 TNPO3 TNRC18 TNS3 TOMM7 TPK1 TPST1 TRA2A TRAPPC14 TRIL TRIM24 TRIM4 TRIM50 TRIM56 TRIM73 TRIM74 TRIP6 TRPV5 TRPV6 TRRAP TSC22D4 TSGA13 TSPAN12 TSPAN13 TSPAN33 TTYH3 TWIST1 TYW1 TYW1B UBE2D4 UBE2H UBE3C UBN2 UFSP1 UNCX UPK3B UPK3BL1 UPP1 URGCP URGCP-MRPS24 USP42 VGF VIPR2 VKORC1L1 VOPP1 VPS37D VPS41 VPS50 VSTM2A VWC2 VWDE WASL WDR86 WDR91 WEE2 WIPF3 WIPI2 WNT16 WNT2 XRCC2 YAE1 YKT6 YWHAG ZAN ZBED8L ZC3HAV1 ZC3HAV1L ZC3HC1 ZCWPW1 ZDHHC4 ZFAND2A ZKSCAN1 ZKSCAN5 ZMIZ2 ZNF107 ZNF117 ZNF12 ZNF138 ZNF212 ZNF273 ZNF277 ZNF282 ZNF3 ZNF394 ZNF398 ZNF425 ZNF467 ZNF479 ZNF655 ZNF679 ZNF680 ZNF713 ZNF716 ZNF727 ZNF735 ZNF736 ZNF746 ZNF775 ZNF777 ZNF783 ZNF786 ZNF789 ZNF800 ZNF804B ZNF853 ZNF862 ZNF92 ZNHIT1 ZNRF2 ZP3 ZPBP ZSCAN21 ZSCAN25 ZYX

Column: Table_1.XLSX-Deletions-Unnamed_32
Caption: located within the amplified regions. whereas the deleted regions contained most of these genes (**Supplementary Tables S1**)  Click here for additional data file
Genes (1348): A1BG ABCA7 ABHD17A ABHD8 ACER1 ACP4 ACP5 ACP7 ACSBG2 ACTL9 ACTMAP ACTN4 ADAMTS10 ADAMTSL5 ADAT3 ADGRE1 ADGRE2 ADGRE3 ADGRL1 ADM5 AKAP8 AKAP8L AKT1S1 AKT2 ALDH16A1 ALKBH6 ALKBH7 AMH ANGPTL4 ANGPTL6 ANGPTL8 ANKLE1 ANKRD24 ANKRD27 ANO8 AP1M1 AP1M2 AP2A1 AP2S1 AP3D1 APBA3 APC2 APLP1 APOC1 APOC2 APOC4 APOE ARHGAP33 ARHGAP35 ARHGAP45 ARHGEF1 ARHGEF18 ARID3A ARMC6 ARRDC2 ARRDC5 ASF1B ASPDH ATCAY ATF5 ATG4D ATP13A1 ATP1A3 ATP4A ATP5F1D ATP8B3 AURKC AXL AZU1 B3GNT3 B3GNT8 B9D2 BABAM1 BAX BBC3 BCAM BCAT2 BCKDHA BCL2L12 BCL3 BEST2 BICRA BLOC1S3 BLVRB BORCS8 BORCS8-MEF2B BRD4 BRME1 BRSK1 BSG BSPH1 BST2 BTBD2 C19orf12 C19orf18 C19orf25 C19orf33 C19orf38 C19orf44 C19orf47 C19orf53 C19orf73 C19orf81 C2CD4C C3 C5AR1 C5AR2 CA11 CABP5 CACNA1A CACNG6 CACNG7 CACNG8 CACTIN CADM4 CALM3 CALR CALR3 CAMSAP3 CAPN12 CAPNS1 CAPS CARD8 CARM1 CASP14 CATSPERD CATSPERG CBARP CBLC CC2D1A CCDC106 CCDC124 CCDC159 CCDC61 CCDC8 CCDC9 CCDC97 CCL25 CCNE1 CCNP CD177 CD209 CD22 CD320 CD33 CD37 CD70 CD79A CDC34 CDC37 CDC42EP5 CDKN2D CEACAM1 CEACAM16 CEACAM18 CEACAM19 CEACAM20 CEACAM21 CEACAM3 CEACAM4 CEACAM5 CEACAM6 CEACAM7 CEACAM8 CEBPA CEBPG CELF5 CEP89 CERS1 CERS4 CFD CGB1 CGB2 CGB5 CGB7 CGB8 CHAF1A CHERP CHMP2A CHST8 CIB3 CIC CILP2 CIMAP1D CIRBP CKM CLASRP CLC CLDND2 CLEC11A CLEC17A CLEC4G CLEC4M CLIP3 CLPP CLPTM1 CNFN CNN1 CNN2 CNOT3 COL5A3 COLGALT1 COMP COPE COQ8B COX6B1 COX6B2 COX7A1 CPAMD8 CPT1C CRB3 CREB3L3 CRLF1 CRTC1 CRX CSNK1G2 CTU1 CTXN1 CXCL17 CYP2A13 CYP2A6 CYP2A7 CYP2B6 CYP2F1 CYP2S1 CYP4F11 CYP4F12 CYP4F2 CYP4F22 CYP4F3 CYP4F8 CYTH2 DACT3 DAND5 DAPK3 DAZAP1 DBP DCAF15 DDA1 DDX39A DDX49 DEDD2 DENND1C DHDH DHPS DHX34 DIRAS1 DKKL1 DLL3 DMAC2 DMKN DMPK DMRTC2 DMWD DNAAF3 DNAJB1 DNASE2 DNM2 DNMT1 DOCK6 DOHH DOT1L DPF1 DPP9 DPRX DPY19L3 DUS3L DUXA DYRK1B EBI3 ECH1 ECSIT EEF2 EFNA2 EGLN2 EHD2 EID2 EID2B EIF3G EIF3K ELANE ELAVL1 ELAVL3 ELL ELOF1 ELSPBP1 EMC10 EML2 EMP3 EPHX3 EPN1 EPOR EPS15L1 EPS8L1 ERCC1 ERCC2 ERF ERICH4 ERVV-1 ERVV-2 ETFB ETHE1 ETV2 EVI5L EXOC3L2 EXOSC5 F2RL3 FAAP24 FAM174C FAM187B FAM32A FARSA FBL FBN3 FBXL12 FBXO17 FBXO27 FBXO46 FBXW9 FCAR FCER2 FCGBP FCGRT FCHO1 FDX2 FEM1A FFAR1 FFAR2 FFAR3 FGF21 FGF22 FIZ1 FKBP8 FKRP FLT3LG FOSB FOXA3 FPR1 FPR2 FPR3 FSD1 FSTL3 FTL FUT1 FUT2 FUT3 FUT5 FUT6 FUZ FXYD1 FXYD3 FXYD5 FXYD7 FZR1 GADD45B GADD45GIP1 GALP GAMT GAPDHS GARIN5A GARIN5B GARRE1 GATAD2A GCDH GDF1 GDF15 GEMIN7 GET3 GGN GIPC1 GIPC3 GIPR GMFG GMIP GNA11 GNA15 GNG7 GNG8 GP6 GPATCH1 GPI GPR108 GPR32 GPR4 GPX4 GRAMD1A GRIK5 GRIN2D GRIN3B GRWD1 GSK3A GTF2F1 GTPBP3 GYS1 GZMM HACL2 HAMP HAPLN4 HAS1 HAUS5 HAUS8 HCN2 HCST HDGFL2 HIF3A HIPK4 HMG20B HNRNPL HNRNPM HNRNPUL1 HOMER3 HOOK2 HPN HRC HSD11B1L HSD17B14 HSH2D HSPB6 HSPBP1 ICAM1 ICAM3 ICAM4 ICAM5 IER2 IFI30 IFNL1 IFNL2 IFNL3 IGFL1 IGFL2 IGFL3 IGFL4 IGFLR1 IGLON5 IGSF23 IL11 IL12RB1 IL27RA IL4I1 ILF3 INAFM1 INSL3 INSR IQCN IRF2BP1 IRF3 IRGC IRGQ ISOC2 ISYNA1 ITPKC IZUMO1 IZUMO2 IZUMO4 JAK3 JOSD2 JSRP1 JUNB JUND KANK2 KANK3 KASH5 KCNA7 KCNC3 KCNJ14 KCNK6 KCNN1 KCNN4 KCTD15 KDELR1 KDM4B KEAP1 KHSRP KIR2DL1 KIR2DL3 KIR2DL4 KIR2DS4 KIR3DL1 KIR3DL2 KIR3DL3 KIRREL2 KISS1R KLC3 KLF1 KLF16 KLF2 KLHL26 KLK1 KLK10 KLK11 KLK12 KLK13 KLK14 KLK15 KLK2 KLK3 KLK4 KLK5 KLK6 KLK7 KLK8 KLK9 KMT5C KPTN KRI1 KRTDAP KXD1 LAIR1 LAIR2 LDLR LENG1 LENG8 LENG9 LEUTX LGALS13 LGALS14 LGALS16 LGALS4 LGALS7 LGALS7B LGI4 LHB LIG1 LILRA1 LILRA2 LILRA3 LILRA4 LILRA5 LILRA6 LILRB1 LILRB2 LILRB3 LILRB4 LILRB5 LIM2 LIN37 LIN7B LINGO3 LIPE LMNB2 LMTK3 LONP1 LPAR2 LRFN1 LRFN3 LRG1 LRP3 LRRC25 LRRC4B LRRC8E LSM14A LSM4 LSM7 LSR LTBP4 LYL1 LYPD3 LYPD4 LYPD5 MADCAM1 MAG MAMSTR MAN2B1 MAP1S MAP2K2 MAP2K7 MAP3K10 MAP4K1 MARK4 MAST1 MAST3 MATK MAU2 MBD3 MBD3L1 MBD3L2 MBD3L3 MBD3L4 MBD3L5 MBOAT7 MCEMP1 MCOLN1 MED16 MED25 MED26 MED29 MEF2B MEGF8 MEIS3 MEX3D MFSD12 MIA MICOS13 MIDN MIER2 MISP MKNK2 MLLT1 MOB3A MPND MPV17L2 MRI1 MRPL34 MRPL4 MRPL54 MRPS12 MUC16 MVB12A MYADM MYBPC2 MYDGF MYH14 MYO1F MYO9B MYPOP MZF1 NACC1 NANOS2 NANOS3 NAPA NAPSA NAT14 NCAN NCCRP1 NCLN NCR1 NDUFA11 NDUFA13 NDUFA3 NDUFA7 NDUFB7 NDUFS7 NECTIN2 NFIC NFIX NFKBIB NFKBID NIBAN3 NKG7 NKPD1 NLRP11 NLRP12 NLRP13 NLRP2 NLRP4 NLRP5 NLRP7 NLRP8 NLRP9 NMRK2 NOP53 NOSIP NOTCH3 NOVA2 NPAS1 NPHS1 NR1H2 NR2C2AP NR2F6 NRTN NTF4 NTN5 NUCB1 NUDT19 NUMBL NUP62 NWD1 NXNL1 OAZ1 OCEL1 ODAD1 ODAD3 OLFM2 ONECUT3 OPA3 OR10H1 OR10H2 OR10H3 OR10H4 OR10H5 OR1I1 OR1M1 OR2Z1 OR4F17 OR7A10 OR7A17 OR7A5 OR7C1 OR7C2 OR7D2 OR7D4 OR7E24 OR7G1 OR7G2 OR7G3 OSCAR P2RY11 PAF1 PAFAH1B3 PAK4 PALM PALM3 PBX4 PCP2 PCSK4 PDCD2L PDCD5 PDE4A PDE4C PEAK3 PEG3 PEPD PET100 PEX11G PGLS PGLYRP1 PGLYRP2 PGPEP1 PHLDB3 PIAS4 PIH1D1 PIK3R2 PIN1 PIP5K1C PKN1 PLA2G4C PLAUR PLD3 PLEKHA4 PLEKHF1 PLEKHG2 PLEKHJ1 PLIN3 PLIN4 PLIN5 PLK5 PLPP2 PLPPR2 PLPPR3 PLVAP PNKP PNMA8A PNMA8B PNPLA6 PODNL1 POLD1 POLR1G POLR2E POLR2I POLRMT POP4 POU2F2 PPAN PPAN-P2RY11 PPFIA3 PPM1N PPP1R12C PPP1R13L PPP1R14A PPP1R15A PPP1R37 PPP2R1A PPP5C PPP6R1 PRAM1 PRDX2 PRKACA PRKCG PRKCSH PRKD2 PRMT1 PRODH2 PROSER3 PRPF31 PRR12 PRR19 PRR22 PRRG2 PRSS57 PRTN3 PRX PSENEN PSG1 PSG11 PSG2 PSG3 PSG4 PSG5 PSG6 PSG7 PSG8 PSG9 PSMC4 PSMD8 PSPN PTBP1 PTGER1 PTGIR PTH2 PTOV1 PTPRH PTPRS PVR QPCTL QTRT1 R3HDM4 RAB11B RAB3A RAB3D RAB4B RAB8A RABAC1 RAD23A RANBP3 RASAL3 RASGRP4 RASIP1 RAVER1 RAX2 RBM42 RCN3 RDH13 RDH8 REEP6 RELB RETN REX1BD REXO1 RFPL4A RFX1 RFX2 RFXANK RGL3 RGS9BP RHPN2 RINL RLN3 RNASEH2A RNF126 RPL13A RPL18 RPL18A RPL28 RPL36 RPS11 RPS15 RPS16 RPS19 RPS28 RPS5 RPS9 RPSA2 RRAS RSPH6A RTBDN RTN2 RUVBL2 RYR1 S1PR2 S1PR4 S1PR5 SACK1E SAE1 SAFB SAFB2 SAMD1 SAMD4B SARS2 SAXO5 SBK2 SBK3 SBNO2 SBSN SCAF1 SCAMP4 SCGB2B2 SCN1B SDHAF1 SELENOV SELENOW SEMA6B SERTAD1 SERTAD3 SF3A2 SGTA SH2D3A SH3GL1 SHANK1 SHC2 SHD SHFL SHISA7 SHKBP1 SIGLEC10 SIGLEC11 SIGLEC12 SIGLEC14 SIGLEC16 SIGLEC5 SIGLEC6 SIGLEC7 SIGLEC8 SIGLEC9 SIGLECL1 SIN3B SIPA1L3 SIRT2 SIRT6 SIX5 SLC17A7 SLC1A5 SLC1A6 SLC25A23 SLC25A41 SLC25A42 SLC27A1 SLC27A5 SLC35E1 SLC39A3 SLC44A2 SLC5A5 SLC6A16 SLC7A10 SLC7A9 SLC8A2 SMARCA4 SMG9 SMIM24 SMIM7 SNAPC2 SNRNP70 SNRPA SNRPD2 SPACA4 SPACA6 SPC24 SPHK2 SPIB SPINT2 SPMAP2 SPPL2B SPRED3 SPTBN4 SRRM5 SSBP4 SSC5D STAP2 STK11 STRN4 STX10 STXBP2 SUGP1 SUGP2 SULT2A1 SULT2B1 SUPT5H SWSAP1 SYCE2 SYCN SYDE1 SYMPK SYNE4 SYNGR4 SYT3 SYT5 TARM1 TBC1D17 TBCB TBXA2R TCF3 TDRD12 TEAD2 TECR TEKTIP1 TEKTL1 TEX101 TFPT TGFB1 THAP8 THOP1 TICAM1 TIMM13 TIMM29 TIMM44 TIMM50 TINCR TIPE1 TJP3 TLE2 TLE5 TLE6 TM6SF2 TMC4 TMED1 TMEM143 TMEM145 TMEM147 TMEM150B TMEM160 TMEM161A TMEM190 TMEM205 TMEM221 TMEM238 TMEM259 TMEM38A TMEM59L TMEM86B TMEM91 TMIGD2 TMPRSS9 TNFSF14 TNFSF9 TNNI3 TNNT1 TNPO2 TOMM40 TPGS1 TPM4 TPRX1 TRAPPC5 TRAPPC6A TRIM28 TRIP10 TRIR TRMT1 TRPM4 TSEN34 TSHZ3 TSKS TSLIG3C TSPAN16 TSSK6 TTC9B TTYH1 TUBB4A TULP2 TYK2 TYROBP U2AF1L4 U2AF2 UBA2 UBA52 UBE2M UBE2S UBL5 UBXN6 UHRF1 UNC13A UPF1 UPK1A UQCR11 UQCRFS1 URI1 USE1 USF2 USHBP1 USP29 VASP VAV1 VMAC VN1R1 VN1R2 VN1R4 VRK3 VSIG10L VSTM1 VSTM2B WDR18 WDR62 WDR83 WDR83OS WDR87 WDR88 WIZ WTIP XAB2 XRCC1 YIF1B YIPF2 YJEFN3 YJU2 YJU2B ZBTB32 ZBTB45 ZBTB7A ZC3H4 ZFP14 ZFP28 ZFP30 ZFP36 ZFP82 ZFR2 ZGLP1 ZIK1 ZIM2 ZIM3 ZNF100 ZNF101 ZNF112 ZNF114 ZNF121 ZNF132 ZNF134 ZNF135 ZNF136 ZNF14 ZNF146 ZNF154 ZNF155 ZNF160 ZNF17 ZNF175 ZNF177 ZNF180 ZNF181 ZNF20 ZNF208 ZNF211 ZNF221 ZNF222 ZNF223 ZNF224 ZNF225 ZNF226 ZNF227 ZNF229 ZNF230 ZNF233 ZNF234 ZNF235 ZNF253 ZNF254 ZNF256 ZNF257 ZNF260 ZNF264 ZNF266 ZNF274 ZNF28 ZNF283 ZNF284 ZNF285 ZNF296 ZNF30 ZNF302 ZNF304 ZNF317 ZNF320 ZNF324 ZNF324B ZNF329 ZNF331 ZNF333 ZNF345 ZNF347 ZNF350 ZNF358 ZNF382 ZNF383 ZNF404 ZNF414 ZNF415 ZNF416 ZNF417 ZNF418 ZNF419 ZNF420 ZNF426 ZNF428 ZNF429 ZNF43 ZNF430 ZNF431 ZNF432 ZNF433 ZNF439 ZNF44 ZNF440 ZNF441 ZNF442 ZNF443 ZNF444 ZNF446 ZNF45 ZNF460 ZNF461 ZNF468 ZNF470 ZNF471 ZNF473 ZNF480 ZNF486 ZNF490 ZNF491 ZNF492 ZNF493 ZNF497 ZNF506 ZNF507 ZNF524 ZNF525 ZNF526 ZNF527 ZNF528 ZNF529 ZNF530 ZNF534 ZNF536 ZNF540 ZNF541 ZNF543 ZNF544 ZNF546 ZNF547 ZNF548 ZNF549 ZNF550 ZNF551 ZNF552 ZNF554 ZNF555 ZNF556 ZNF557 ZNF558 ZNF559 ZNF559-ZNF177 ZNF560 ZNF561 ZNF562 ZNF563 ZNF564 ZNF565 ZNF566 ZNF567 ZNF568 ZNF569 ZNF57 ZNF570 ZNF571 ZNF573 ZNF574 ZNF575 ZNF576 ZNF577 ZNF578 ZNF579 ZNF580 ZNF581 ZNF582 ZNF583 ZNF584 ZNF585A ZNF585B ZNF586 ZNF587 ZNF587B ZNF599 ZNF600 ZNF606 ZNF607 ZNF610 ZNF611 ZNF613 ZNF614 ZNF615 ZNF616 ZNF625 ZNF626 ZNF627 ZNF628 ZNF649 ZNF653 ZNF665 ZNF667 ZNF671 ZNF675 ZNF676 ZNF677 ZNF681 ZNF682 ZNF69 ZNF699 ZNF700 ZNF701 ZNF708 ZNF709 ZNF71 ZNF714 ZNF724 ZNF726 ZNF729 ZNF737 ZNF738 ZNF749 ZNF761 ZNF763 ZNF765 ZNF766 ZNF77 ZNF772 ZNF773 ZNF776 ZNF780A ZNF780B ZNF784 ZNF787 ZNF790 ZNF791 ZNF792 ZNF793 ZNF799 ZNF8 ZNF805 ZNF808 ZNF813 ZNF814 ZNF816 ZNF816-ZNF321P ZNF823 ZNF829 ZNF83 ZNF835 ZNF836 ZNF837 ZNF841 ZNF844 ZNF845 ZNF846 ZNF85 ZNF850 ZNF865 ZNF875 ZNF878 ZNF880 ZNF90 ZNF91 ZNF93 ZNF98 ZNF99 ZNRF4 ZSCAN1 ZSCAN18 ZSCAN22 ZSCAN4 ZSCAN5A ZSCAN5B ZSWIM4
